Paper: PMC12777021
Gene lists read by software from the paper's tables and supplementary files (Rummagene). Names were converted to human gene symbols, whatever the organism studied; row order is not kept.

Column: 12885_2025_15312_MOESM1_ESM.xlsx-Sheet1-Unnamed_1
Genes (15): ATP5MC1, ATP5ME, ATP5MF, COX4I1, COXFA4, NDUFA12, NDUFA13, NDUFA3, NDUFB1, NDUFB2, NDUFB3, NDUFV2, TOMM7, UQCR10, UQCR11
